Paper: PMC11688275
Source: Rummagene, which extracts columns of genes from supplementary tables. Genes are given as human symbols even where the study used another organism, and not in the table's order.

Column: fcell-12-1450543.nxml-TABLE_2-Gene
Genes (21): INS, BCL2, PDX1, SLAMF1, SYP, S100B, BAX, PTPRC, GFAP, GAPDH, PROM1, OSCAR, SPARC, RUNX2, THY1, TNFSF11, SLC2A2, AQP4, NT5E, GLUL, CD34
